Paper: PMC10530397 (part 1 of 2)
Gene lists read by software from the paper's tables and supplementary files (Rummagene). Names were converted to human gene symbols, whatever the organism studied; row order is not kept.

Column: NIHMS1920512-supplement-5.xlsx-Sheet1-Unnamed_3
Caption: 2,258 phosphorylated proteins, 239 O-GlcNAcylated proteins, and 6,452 proteins were quantified (Figure 1C; Tables S1–**S3**)
Genes (231): NCOA3, BCOR, ELF1, SYNPO2, TAF6, EPC1, FOXA1, CAMSAP3, WAC, MAFK, OGA, PUM1, TASOR2, CASZ1, CNOT4, HCFC1, MAVS, PRRC2C, FNBP4, ZYX, VEZF1, TTC28, EIF4G1, CIC, FLNB, STT3B, AMBRA1, ARNT, MTDH, MGA, AVL9, TSEN15, GIGYF2, JMJD1C, NUP214, SCML2, ATF7, FOXP1, CUX1, WNK1, ZNF219, NRBP1, RREB1, GABPA, GATAD2A, ZNF106, UBN2, POM121C, NUP153, EPRS1, KNL1, PLEKHA5, ZHX3, LMNA, UBAP2L, MLLT6, ATXN1, GMPR2, GTF2I, VDAC2, TNRC6A, DPYSL2, RBM27, RRP1B, KDM3B, EP400, PRRC2B, TAF9B, XPO1, GEN1, AKAP8, GSE1, BPTF, EMD, SPART, CLIP1, CDKN2AIP, ATF1, VCPIP1, MED15, ATF2, ADRM1, SON, SETD1A, POGZ, GSTM3, IBA57, HMGCLL1, PTPN12, KLF4, HSPB1, EIF4B, PLIN3, NCOR2, LMO7, AGFG1, PCF11, YTHDF1, CFL1, GNB2, PDLIM5, LPP, CBL, UBQLN2, ZBTB21, IRF2BP1, SRRM2, HTT, QSER1, FOXK2, GMEB2, CTTN, SCYL2, JUNB, NFYC, TET3, HNRNPA1, SLC30A6, PRMT1, PTPN23, RC3H2, TAF9, PPP1R12B, SIX4, PDLIM7, NUMA1, ATF7IP, GATAD2B, TRPS1, NUFIP2, LAGE3, NCOR1, ANKHD1, GIT2, MIDEAS, AHDC1, LIN54, EEF2, HIVEP2, BRD8, MLXIP, FITM2, RBM14, STAM2, NFRKB, NCKAP1, CNOT2, NEDD1, JUND, ZC3H14, FOXC1, ARID1A, GMEB1, SEC24A, AHNAK, RGPD3, CRIP2, LRIF1, HECTD1, ANKRD17, SAP30BP, IRS1, SMG7, PAPOLA, GPKOW, CREBBP, TMEM165, SLC6A14, GRHL2, UBAP2, SEC24B, HCFC2, SOX13, RPRD2, NUP210, C6orf132, ZHX2, TLE3, MEF2D, SEC16A, HUWE1, SH3RF1, NASP, EMSY, SPEN, PHC3, CHERP, ARHGEF5, KDM6A, QKI, TAF4, CTNND2, NFIB, TAB1, YTHDF3, ZFR, PTBP1, PDLIM1, NBEAL2, PSTK, PCNP, ZNF281, STAP2, SUPT6H, ZNF687, ALMS1, ATXN2L, TEAD3, TNK2, AFF3, FAM193A, TANC2, TRIP6, ZFYVE16, ZNF148, YIPF3, TOB1, TLE4, FOXK1, ABCC9, RANBP1, MATR3, TOX4, FIP1L1, NCOA6, TBX2, IRF2BP2, FAM120A, EIF4G3, DDX5, ELF2

Column: NIHMS1920512-supplement-4.xlsx-Sheet1-Unnamed_3
Genes (2207): TRPM7, CUEDC1, CACTIN, ACAP3, SCFD1, GTF3C3, PRKAB2, METTL16, BARD1, PACSIN1, LYSMD2, PSMD2, MPG, APBB2, PDLIM1, ADGRG6, DLG5, KIF18B, DNAJC17, KIAA1217, FOXA1, KMT2D, RSF1, WNK4, NOPCHAP1, NUFIP1, NOC2L, PCF11, STT3B, WRAP53, BUB1, RAB1A, RING1, MAP3K4, WDR33, ATF7IP, PRRC2B, CLASRP, ANKIB1, AKAP8L, WFS1, MAP3K21, TAF4, ZNF512B, REPS1, CCNL1, SUB1, ZKSCAN8, CAP2, RAD23B, ITSN2, IKBKB, ADD1, GGA3, KRI1, CASC3, CLIP1, ARHGEF7, TCP11L1, EIF4B, XBP1, GPATCH8, PI4KA, NOL8, PPA2, ATF7, BAG6, LARP4B, ACOX1, ADAR, SENP3, WRNIP1, HLCS, MPHOSPH6, EDF1, PANK2, OPTN, PDS5B, CPD, ZFYVE26, KHSRP, RAD54L2, TAF3, RAD9A, UFL1, GLYR1, BNIP3L, PALLD, CSNK2B, WASHC2A, HMGN1, FZD6, CTAGE15, VCL, RPS6KB2, ATAT1, RPS6, BIRC6, NECTIN2, ELAC2, FIP1L1, DHX16, TXNRD3, TTC33, POGZ, DDX55, RPL12, TGOLN2, FOXO1, PKM, PCGF6, TRIM64, MOCS2, EIF4ENIF1, CLN3, IQGAP3, USP10, RPL29, MTMR12, AKAP10, CCZ1B, MTMR1, GPATCH2, HTT, HMGN3, TANC1, ZNF652, KDM1B, NDE1, PIAS1, ATG2A, USP36, CAMSAP2, SACK1G, PRKAA1, MAP7D1, ZBTB17, ZRSR2, ZBTB7A, ERBB2, CENPF, GMPR2, ZC3H6, GRHL1, CDK18, PACSIN3, MAPK1, USP16, NRBP1, ARHGEF16, AGFG1, EIF3M, AFAP1, MPST, RECQL5, ZNF609, PUM1, TIAM1, SRP68, TTYH3, GSE1, FASN, EIF3CL, RBM7, AGAP1, EIF3J, GIPC1, UBXN7, MEX3D, FAM193A, OSMR, GIGYF2, ADCY9, ELP1, CTNND2, BLOC1S3, FBRS, STRIP1, TBC1D4, DNMBP, MRGBP, PREX1, SUN1, LIG1, SRGAP3, AAK1, TEX2, FOXK2, PBX2, SEMA4B, PIK3C2A, MPZL1, CARD19, ZNF417, TTC14, LATS1, CCDC50, NOP2, TRIM24, AAGAB, LYAR, LAD1, CBX1, ZC3H7B, OSBP2, ZC3H11A, FMNL1, RRAGC, NONO, RPS2, PCIF1, SEC22B, SUPV3L1, TNK1, ASCC2, MAP7, BRD9, CTTN, PLEKHA7, SLC4A10, CASK, EMSY, CHAF1A, CCDC86, DKC1, ZFR, TACC2, RRP1B, GPRC5A, INTS6, CD44, KAT6A, STK11, SLAIN2, ZNHIT6, LMO7, DDX3X, PGR, LLGL2, LRCH1, MICAL3, FLYWCH2, PPM1H, UBTF, HNRNPUL2, IRF2BP2, FOXP4, RBM39, EPPK1, SNRNP200, SCAF8, RRP36, SCLY, TMEM245, DNAJC5, CHCHD3, SRSF3, ERCC5, PRPF40A, PAXX, MYCBP2, TRPS1, SHANK2, LNPEP, GOLIM4, SERBP1, DTD1, USP4, RSRC1, PRR14, IWS1, TRA2A, SEC16A, H1-2, KANSL3, ZNF687, ARL6IP6, PEAK1, ARID4B, OSBPL10, TFDP2, SCAMP3, ACBD5, BAZ1A, TUBA1B, LUC7L, ABLIM1, EPS8, PHACTR2, CWF19L1, PLEKHA6, IGF2R, KMT2C, TFAP2C, RPS6KA3, NOB1, ARID1A, ATXN1L, OTUD4, MAP4K4, PRKAR1A, CTNNA1, EHMT2, HBS1L, JMJD1C, TGFBRAP1, DYRK1A, CTNNA2, KANSL1, DTNBP1, TBC1D23, ZCCHC7, FAM110C, EXOC7, RERG, RNF213, NFIB, RPLP1, FEZ2, PTS, ABI1, MCRS1, SMARCA4, PTPRU, NCAPG, RGPD3, MAP1B, TC2N, KTN1, BMP2K, FGF13, CAMSAP3, PRMT6, STAT3, PSMF1, SAR1A, EI24, POLD3, SPEN, EIF4G2, RRBP1, GDI2, TEPSIN, TOR1AIP1, ATXN2L, BCL6, MYPOP, RBBP7, VAMP4, WIPI2, ABCC1, SLC7A2, NUF2, VRK3, THOC2, OFD1, EHBP1, FXR2, TMEM185A, DEPTOR, BCL9L, GTF3C1, MPHOSPH8, SPTBN1, LRWD1, MAVS, SYMPK, TOB1, MDH1, DLGAP5, SPECC1L, DEPDC5, YTHDC1, APEH, FAM133B, ASMTL, BRD7, RILPL1, PHF20, PNN, SOS1, SACK1D, RBM26, FOXO3, AHDC1, EIF5B, ERC1, ARK2N, RBM5, MTDH, SNTB1, INF2, RAB10, NDUFV3, NR2C2, BAZ2B, WDR77, NRAS, KIF23, H1-10, GTF3C2, JPT1, MAPK3, EPN2, RSL1D1, STX18, ALKBH5, RXRA, SRPK1, FLII, VPS4B, PFKFB3, KLC3, CLDN4, HERC1, CSNK1D, TMEM201, BICD2, YY1, SAMTOR, SIN3B, MAGI1, CTPS1, PRKD2, REEP4, CDCA7L, MED13, PPP1R12C, LARP1, PPHLN1, PGM1, GTF2F1, DFFA, OSBPL8, RBM12, GTF3A, RBM27, EVPL, TMX1, GFPT1, DCAF1, SART1, PTPN1, SNRNP70, KMT2A, LUZP1, CYB561, ARHGAP36, RFXAP, MYO18A, PGM5, RPS6KA5, USP15, ALDOA, PGM3, RALGAPA1, RBM42, STK39, PPP4R2, REEP3, AP1G1, NCOR1, URI1, ANKHD1, CLASP2, ARHGAP39, JARID2, TANC2, EIF3D, ZNF646, PRCC, FOXP1, EVL, DNTTIP1, NFATC2IP, INCENP, ARPC1B, DDX54, STK10, PPFIA4, LENG1, TRAFD1, ARRB1, SLC39A7, KLHL22, ENTHD1, JUNB, YJU2B, GCFC2, CIRSR, RNF31, TARDBP, RAB11FIP5, BBX, TOP2B, PALB2, SRCIN1, EXOSC9, TJP2, AKR7A2, ZNF462, MTCL2, USP32, CLIC3, BCAP31, CRIP2, UBAC1, TRIM37, KLF4, ZYX, MAP3K1, HIVEP2, STIP1, PPP1CC, TACC1, BAG3, GOLGA5, TMCC1, SETD2, POR, HSPD1, HSPA4, ENTREP1, DENND4C, SRGAP1, NMNAT1, RUBCN, NUP210, MFAP1, CBX3, SLC35F2, TJP1, ECSIT, KIF20A, ATRIP, PYCR2, ATAD2, HNRNPA2B1, PFKFB2, NTHL1, OCIAD1, PPP1R18, INTS10, ULK1, ANP32B, VIPAS39, HDGFL2, RAB9A, TBC1D9B, PPIG, RPL37, KIF4A, HSPA5, TPD52L1, COBLL1, MYH9, ANKLE2, UBAP1, PRKRA, KCTD10, CAST, ABL2, CTNND1, CLK2, YTHDC2, MACO1, RNF4, NFKB2, PDCD4, WIZ, TEX10, AP3D1, GSK3A, SND1, YBX1, DTL, SPAG9, STARD3NL, SGK3, EPRS1, GNAS, JADE3, UFD1, TOX4, BTBD16, BCKDHA, SLC6A14, SLC9A1, SUDS3, LYN, NFIC, TUSC1, EEF1AKMT2, SFSWAP, HDAC7, FTSJ3, ATXN7L3B, SMARCA2, ZNF576, HNRNPK, MYO9A, CDC27, NPM1, YLPM1, SNW1, PLCB3, TERF2, NHERF1, CUL4A, SACK1B, MSL1, CRKL, STK3, ZNF362, YRDC, PHB2, MIEF1, NT5C2, CABLES1, PLEC, PGM2, CDC25C, GRN, PXN, H2AX, CLDN12, CLSPN, BLZF1, ABCF1, ZC3H14, CRACR2B, EML4, KIDINS220, FHOD1, CAD, ZDHHC23, AKT1, DLG1, SRPK2, HNRNPA3, YAP1, CHLSN, YWHAE, CASZ1, CCDC92, TFPT, BRF2, PTDSS1, GPHN, PSMD11, CTDP1, PBXIP1, CHD6, ZNF622, G3BP1, CELSR1, PGRMC1, TRIM3, RAB7A, MAP2K4, RREB1, KPNA3, NCKIPSD, SLK, SLC43A2, HSPH1, KIAA1143, AHNAK, PELP1, MINK1, MAPRE2, HMGXB4, ATP13A3, PKP2, TICRR, SPICE1, SRSF2, SPATS2L, ZFYVE19, IRS2, GOLPH3, POU2F1, EPS15, WBP1L, GTF2I, TASOR2, ACIN1, PPP1R15B, BCLAF1, DDA1, SETD1A, PPP6R1, AAAS, UBL7, PDAP1, MORC2, FKBP4, NCAPH2, HDAC2, CIRBP, DHCR7, CALU, NFATC2, RBSN, ANKRD52, CUL9, WBP11, MREG, MCM3, CCP110, AKAP1, SENP7, ZNF639, F11R, SETX, PBDC1, FRMD8, TCOF1, RBMX2, SYVN1, SETD5, C1orf116, SON, RPP38, CHD8, BUB1B, SLC33A1, SERINC1, SLC44A2, AKT1S1, ARID1B, PDZD8, SMARCA5, PLPP6, PKP4, SGPP1, MIOS, RAD23A, KRT18, HMGCS1, THUMPD1, ZSWIM8, ZKSCAN1, CHTF18, ATF2, RB1, MAP3K7, UTP18, PRKD3, TPX2, MCMBP, TMEM237, PPM1D, CWC22, SREK1, ZBTB21, WWC3, PPP1R13L, USP1, NBAS, PPL, ASAP1, CLK1, ATG2B, MGA, CIT, RABEP2, PROSER2, TBC1D2B, ZC3H18, ZNF185, ITFG2, NSD2, SYNPO2, SUPT5H, BET1L, SUPT6H, LMNB2, CCNYL1, HADHB, TXLNG, AFTPH, PRPF38A, NASP, HDAC4, CWC25, ZNF629, DNMT1, CLINT1, RBMX, ATRX, NFATC1, DIDO1, CEP43, SRSF4, NSUN2, XRCC6, IARS1, DCAF5, HNRNPD, NOLC1, GON4L, GBF1, FNBP1, ZDHHC18, ACTL6A, DLGAP4, TOPBP1, TFDP1, TACC3, RALGAPA2, SNIP1, NEK9, MCM4, EMD, ZC3H7A, SYTL4, HP1BP3, CCT4, DCDC2, NIBAN2, TTF1, SQSTM1, MYH14, TP53I11, XRN2, SHROOM2, NIPBL, ELF4, ZDHHC5, SIRT1, ARHGEF12, MAP3K2, MRPS28, SNX16, TMX2, GPATCH4, DYNC1H1, OPLAH, PHF14, CD2AP, NXF1, PSEN1, DCAF8, FAM117B, KIF21A, MICALL2, MKNK2, ZNF217, AMPD2, RTN4, NAA10, FGD4, MAGI3, FLNA, PRAG1, SLC15A4, AJUBA, ERICH1, ARHGEF11, WTAP, NOS1AP, ENSA, ALAD, MBIP, PLCG1, SDE2, RTKN, NCBP1, GOLM2, SEMA4C, KDM5A, MED19, MTUS1, RABGEF1, MCF2L, PPIL4, MARK2, RPS26, ERRFI1, GPN1, EPS15L1, MTMR3, HADHA, EPS8L1, SLC35H1, TPD52, NOL9, PSMD8, CSDE1, NCOA3, DENR, CNNM4, LIN9, DIP2B, ZNF516, PHF10, CNOT2, RBM23, ALS2, TLK1, SYNE2, MLLT10, POLA1, WDR43, GAPDH, SRSF10, ESCO2, MOB1B, GRHL2, EIF2AK4, SLU7, GGCX, CDCA2, NFYA, BAG4, ELAVL1, CLNS1A, RPL34, RERE, SCAF4, PPME1, FUNDC2, SIRT2, SRF, BACC1, RPS3, ITPKB, SBF1, BRWD1, EIF2AK3, S100A13, ANKS1A, EZH2, HACD3, SLF1, NCOR2, U2AF2, TRIO, RSBN1L, USP6, MAP1S, SLC38A1, BCL2L13, HNRNPM, HSPB1, EPS8L2, CDK11A, MINDY1, CMTR1, CGN, ERLIN1, SMG8, MED26, RAF1, SLC24A3, CPSF7, PRPF40B, CRACD, FNBP4, RBM6, DDX41, FLYWCH1, USF1, MIB2, IRF2BPL, NKRF, GOLGA4, RIOK1, CDK9, PRRT3, ZC3H4, TBC1D22B, TCEA1, TBC1D30, PRPSAP1, PKP3, IP6K1, RHBDF1, SKA3, SPTBN2, CTTNBP2NL, CACNA1F, SCAMP1, AHCTF1, PLEKHA5, ARPC5L, API5, SPATA18, RPL13, FNBP1L, SAMD1, ASAP2, OTUD7B, HDLBP, SRRM1, POLR1F, DOK7, MARF1, NAP1L4, RPP25, KIF1B, TMCO1, SAMHD1, SLC27A2, CCDC6, BLTP3B, ARHGAP32, NECAP2, SIPA1L1, STX16, TRAPPC10, MAST2, TNRC18, WDR26, EEF1G, COPE, TBC1D5, HNRNPU, GMPS, SORBS3, HELQ, FAM91A1, WNK2, PARN, CDC42BPB, MTFR1, USP39, RAPGEF1, CPNE3, RAB11FIP1, IRF6, PPFIA3, SASH1, KDM5C, TRIM25, AEBP2, ACACA, ZMYM2, SNX1, UTP14A, KLC1, SYTL5, AKAP5, TBC1D1, HDIP1, PARD3, CARMIL1, ITPRID2, PPP1R12A, SRSF6, PTPN21, SRSF7, TLK2, HBP1, HNRNPC, RALGPS1, SYNRG, BCR, TIMELESS, SH3BP2, ARHGAP17, VIRMA, BRD8, RABL6, PPP4R3A, SLC23A1, LCK, TMEM131, RAN, WDR59, SF3B1, FBXO42, MSH6, ARL6IP4, STK26, FLCN, SCAMP2, MOCOS, LACTB, CNOT12, PDPK1, KRTCAP2, RBBP8, LZTS2, RBM10, TLE5, TFAP2A, RPS6KA1, SPECC1, MAP3K11, PNPLA2, USP6NL, AMFR, PPP1CB, EIF2A, TXLNA, JMY, SVIL, KIAA1671, CDK12, BRD4, CASKIN2, CIC, GLCCI1, MKI67, EIF2AK2, PAPOLA, C2CD5, PALS1, RNF223, PTDSS2, NOMO1, LIG3, ITIH5, EEF2, EP400, PGRMC2, ARFIP1, ATP2B1, STRN3, SYAP1, CD276, TRMT1, TFAP4, TRRAP, DDX51, LSM11, ZBTB38, DGCR8, RPL18A, RARA, USP34, NUP107, KIF13B, PPP6R3, INO80C, RRAS2, LMNB1, GTF2E2, TPRN, STARD10, PMS2, ARHGAP21, EEF2K, BCL3, RBM17, PARD6B, LSM12, SYT7, CDH1, DNM1L, FCHSD2, PER1, TRA2B, CLK3, C6orf132, MZT2B, VCPIP1, ANKRD11, ARID4A, PRKAB1, NAB2, ARID5B, PRRC2A, PRDM2, APTX, WDR37, IQGAP1, SIN3A, EML1, UBR5, SEC23IP, DENND1A, USP20, BPTF, CCDC117, GATA3, ITPR3, MSL2, ADAM17, GYS1, SAP130, SF3A1, U2SURP, KRT8, C6orf47, BCAS1, TRPT1, MIDEAS, UNG, GOLM1, ANLN, TAF12, UIMC1, PUM2, DNAJB2, RIOK2, DAB2IP, RRP15, TCF25, ZFAND3, NGDN, PRKAA2, MEN1, CEP170, CDK16, EHHADH, ARCN1, LAMTOR1, VCP, ATN1, SSH2, THOC5, TSC2, ZNF830, CDYL, CLEC16A, FYTTD1, PDS5A, FBRSL1, SRRM4, CDK1, ENAH, SH3BP5L, TPR, TADA3, RETREG3, L3MBTL2, ASXL2, RPRD2, ACAP2, PAICS, EIPR1, ECT2, BNIP2, CCAR2, RFC1, SMARCC1, WNK1, SELENOS, WWP2, MELK, USO1, ZZEF1, NAP1L1, PIMREG, H1-3, RGL2, SCYL3, MED1, TMEM11, CKAP4, CCM2, IQCE, SOX13, GATAD2A, RSBN1, SZRD1, RNPS1, CCNY, ATP1A1, PRKAG2, PKMYT1, PPP1R3D, CREBZF, CRTC2, ZNRF2, DHX57, EIF3B, HSD17B4, CCDC146, LSR, YY1AP1, MBOAT7, KAT7, MON2, DNAJA1, PTPN3, ZFP36L2, PRPSAP2, FAM234A, NSD1, DDB2, CHD4, C5orf24, VAV2, NMT2, PBRM1, CPSF2, NSFL1C, HDGF, ATP13A1, TBC1D9, ANKRD17, DDX20, DBNL, TP53BP1, GRIP1, CBL, TARS1, STMN1, USP24, NECAP1, RRM2, EIF3A, TFAM, MTOR, UCK1, UCKL1, VDAC2, NUP35, GGA2, SLC9A7, VPS4A, SLBP, H1-0, LRRC47, CHRAC1, CTNNAL1, STAU1, KPNA2, CDS2, RBM25, HID1, PYGO2, HCFC1, NT5C, SAP30BP, DOCK6, ZNF860, MTA1, LENG8, ICE1, GAB2, TMEM115, NFIL3, ATP5F1B, CDC40, GPALPP1, SNX2, NCK1, SP110, HIVEP1, PRKAR2A, SRSF11, MUTYH, IFT140, STK32C, KIF1C, VPS50, SETD1B, PCBP2, NUCKS1, ELOA, RUNX1, PTOV1, WDR24, MYBBP1A, SNX3, THOC1, DBF4, ATP6V0A2, EPB41L1, AHSG, POLR2A, PHRF1, RAPH1, MISP, RALGPS2, GMIP, VAPA, PHF2, TMPO, RBBP6, SMC4, RFFL, SURF6, PRKCI, DPF2, METTL14, BRD3, ZFP91, TMEM40, POLR1D, APIP, S1PR3, ZSCAN18, RPRD1B, UMPS, PABIR1, CNBP, RBM15, MAP7D3, WAC, ZNF800, LPIN3, TSC22D4, MAP4K5, CLDN3, EIF4G1, CUX1, OSBPL5, SCRIB, KIAA1191, CAMSAP1, MATR3, ZFC3H1, RETREG2, CD2BP2, BCORL1, EDC3, VGF, BOD1L1, DDX21, BCLAF3, MYO9B, RPL31, BLVRA, YWHAZ, PTPRF, ABLIM2, CDCA5, ARHGAP8, IQSEC1, ZCCHC8, DENND4B, CLN6, GPRC5C, MBD3, HMCES, RAB14, CHAMP1, BORCS6, NUP155, PDHA1, CCDC120, UBN2, RALGAPB, MLLT1, SRC, NCOA2, BCL2L11, CCDC137, TEX264, PNPO, TOB2, HSP90AB1, KIF15, CDK11B, ZHX2, SSRP1, BATF, ARFGAP2, SKIC2, DDX24, ZNF326, CCDC25, DMAP1, DAXX, TERF2IP, ATXN2, RNF11, UGDH, CDK13, ARFGEF2, DYNC1LI2, HUWE1, AGAP2, FAM110A, ATG16L1, STUB1, MYB, HTATSF1, CCDC85C, WDR55, TPD52L2, TAF6, HS1BP3, CFAP210, HDAC1, HNRNPL, ESYT2, ERC2, EAF1, DDX46, RIC1, SH3BP5, UBE2O, COPB2, PHF13, CUL4B, WWC1, FLNB, IRX2, DHX8, PAK1, SNTB2, RPL14, NANS, AFF4, BAIAP2, BRAP, PSMA5, PCBP1, SLC1A5, PRP4K, BCL2L12, ISCU, RANBP3, VDAC1, WIPF2, RCC1, ARHGAP35, DNAJC30, TRAPPC14, TRIP12, MYEF2, AKAP13, PFKM, ROBO1, RAD51AP1, BCAS3, BET1, WDR11, FCHO2, ANP32D, GIGYF1, ZHX3, ALG3, WDR20, PTPN12, LIMA1, RAD18, ZC3H8, NEDD4, GORASP2, SETD3, TTLL12, FOSL2, SPAG1, CRACDL, ZFHX3, USP42, SSH3, STC2, PCDH1, MARK3, TRAPPC12, COIL, STX4, CACNA2D1, PLCD3, G3BP2, IRX5, SULT2B1, ZC3HAV1, LPIN2, NME1, PSMG1, PPP2R3A, ABL1, SUGP1, H1-5, CNKSR1, PSMA1, JUP, KIF1A, BCL9, EDC4, RSRC2, IRF2BP1, CDK7, CXorf38, PAN3, PI4KB, TMEM41B, TLE1, PML, ESYT1, ASH1L, RPS3A, WEE1, ESRP2, ILF3, STK17A, TOP3A, PITPNM2, BRPF1, DNAJC1, LMNA, TFRC, CBARP, PDLIM2, SRGAP2, SDAD1, POLR3C, PKN2, RAB3GAP1, FBL, ZFP36L1, SOX2, ABCC3, PPP1R10, EEIG1, TRIM33, MARVELD2, HSPBP1, OSBPL11, RPTOR, YAF2, DUS1L, ETV3, DOCK5, DCAF15, SLC4A1AP, INPPL1, WDR44, MTMR10, LARP7, BRAF, VAPB, USP8, HECTD1, SRSF5, LASP1, SHTN1, EEF1B2, MACC1, CERS2, ELF1, RBM15B, LARP4, PTK7, APC, MSANTD3, KDM2A, GOLPH3L, GTF2F2, HNRNPAB, TDRD7, PIEZO1, TRIM2, RBMXL1, PAXBP1, TPI1, SLC25A46, ZMYND8, MYH10, INTS12, PLEKHG3, SAFB2, SOWAHB, TAOK3, KDM2B, PDLIM5, MAP2K2, RBL2, RBM33, CBX5, MGMT, GABARAPL2, LUC7L2, TLE3, SUFU, TAF6L, ZC3HC1, IQSEC2, EXOC1, SCAF1, CLTC, EPN3, SCRN2, MLF2, PSRC1, KMT2B, BRIP1, BUD13, HELZ, PRPF3, NMD3, CLDN23, AKAP17A, CHD2, RAB12, SMIM1, UBE4B, CLK4, MAP3K3, PPP1R7, RAVER1, PPIP5K2, E2F8, CHAF1B, BAZ2A, NUP153, MACF1, PRPF31, LBR, SF3B2, TLE4, CAP1, SRRM2, SEC24B, IFNG, MARCKSL1, BTN2A1, ZNF768, SNX12, SLC12A2, CDK2, VPS26B, KCNAB2, HARS2, PCNX3, LEMD3, MAGED2, DCP1B, TBC1D10B, TAB3, SLC4A7, C9orf78, TAOK1, MARCKS, ARHGEF5, GNL1, SMG9, KDM5B, ACTR10, AKIRIN2, MFF, UCK2, AIFM1, POLR1A, PTPN14, RCOR1, CCDC9, FBXL19, CSTF3, NAA38, CENPU, PACS2, COPA, SMARCC2, CANX, CDKN1A, ERMP1, TRIM11, CLASP1, PPP1R11, PRPF38B, DDX23, PRRC2C, UBE2J1, NRDC, ITGB1BP1, HERPUD2, DNAJC2, TTC7B, BAIAP2L1, RNPC3, FTH1, MAPKAP1, CDC20, NAF1, AMOTL2, PHF6, LRRFIP2, NADK, CETN2, PSMD1, CHMP2B, PTTG1IP, NFKB1, SSH1, NUP88, VAMP8, ARFGEF3, EXOC4, XPO4, NOP58, NDRG3, RCOR3, NUCLEOLIN, CPSF6, MAP4, STBD1, LEMD2, C1orf226, BCKDK, PFKL, NCOA6, BAZ1B, NUDC, GNA13, SH2D4A, C19orf33, ENTR1, MAST4, PGM2L1, PTPRA, PREX2, RPL23A, KHDRBS1, BABAM1, TOM1, CARHSP1, MECP2, ZNF148, ATXN1, HMGA1, REPS2, AP3B1, PRKCE, PHF3, SYT10, OGFR, ENPP1, HIRIP3, MON1B, RBBP8NL, MEPCE, ARAF, FAF1, COBL, ELL, HMG20A, PATJ, WDR4, ZMYM4, NAA30, SSB, MOCS3, EIF4G3, DNAJB1, VGLL4, DCP1A, RMDN3, PCYT1A, AFDN, SKP1, ZFPM1, HEATR6, NOP56, TNK2, MEF2D, POLDIP2, ZNF592, MCM2, SOX3, RBM4, BAP1, LRATD2, NEBL, ARID3A, ZNF638, SDK1, N4BP1, DTNA, TMF1, SIPA1L3, EHBP1L1, STIM1, EIF2B4, SAFB, PDE8A, SMG1, TRIM56, EFHD2, SGTA, RBL1, GPRIN1, PRR12, DMTN, RPS6KB1, CCNL2, ZNF318, SH3BP1, MRTFB, KLF3, AXIN1, ILF2, LEO1, MBD4, MIA2, ATG9A, SH2B1, GAPVD1, EML3, CAAP1, PRUNE1, PHF8, MAPT, PLEKHG5, KDM1A, NKTR, RBM12B, GUCY2F, XRCC1, PATL1, PHF12, L3MBTL3, TFIP11, IRS1, SCAF11, HES1, KLC4, CSNK1E, RPS6KA4, BTBD7, COPS8, FOXK1, TOP2A, SLC30A6, VASP, SMC3, MTSS2, DENND6A, QSOX1, PARVA, PHLDA2, MOV10, TOMM70, EPB41, SCML2, CCNK, DTX3L, TBC1D15, PLEKHF2, WDR81, KNOP1, AKAP11, KIF11, NECTIN1, ZSCAN29, PAK4, TBC1D10A, CENPA, GPSM2, MLPH, WDTC1, ZC3H15, CCNT2, ACLY, E2F1, OSBPL1A, CCDC167, PKN1, RALBP1, CABIN1, ABI2, BRAT1, PHACTR4, PACS1, CDC42EP4, PAPOLG, RBM8A, GOLGA2, PPAN, NPDC1, SLC39A6, RABEP1, SYBU, TOP1, SET, TRAM1, LSM14A, UNC13B, OSBP, PGAM1, CTNNB1, ZRANB2, FKBP15, ARGLU1, TJP3, S100A9, INTS1, RIPK2, SEC31A, DOT1L, CAMK2D, BRCA1, ABI3BP, BOK, ESPN, CFL1, SLTM, LIMK2, ZNF703, CYP2C18, DDI2, PSIP1, INTS3, DYNC1LI1, ARHGEF10, GREB1, C1orf174, NHSL3, ARVCF, POP1, PSMA3, TCF3, TCEAL4, ABRAXAS1, TREX1, C9orf40, SHARPIN, TMEM94, C11orf52, PLXDC2, MUC1, NUMA1, ATP2A2, SAAL1, RASAL2, PFDN2, TJAP1, RXYLT1, CERT1, NF1, HABP4, TMEM192, NCBP3, CAMK2B, UBR4, ERBIN, NDRG2, DOP1B, ADAT1, LRRFIP1, NELFE, PEBP1, RPL24, RGS3, NUP98, FRA10AC1, SUPT16H, PWP1, CHMP7, RBM34, ANK3, PTGES3, SH2B2, KANK2, CDKN2AIP, H1-4, KLC2, NCAPH, LYSMD1, ARHGAP12, GOSR1, PTPN6, SRSF9, COG5, ATP6V1C2, CASP2, XPC, GRK2, TAB2, TNIP1, DST, HEATR5B, STARD13, PMVK, PAK2, BNIP3, ARHGAP1, CSRP1, MICALL1, CDC42BPG, NELFA, DOCK7, CMIP, APOD, GLI3, HSP90AA1, VPS13D, CDK10, MTFR1L, WASHC1, C1orf21, RAPGEF6, KDM3B, YWHAQ, PABIR2, PEX14, HSF1, TTC7A, AKTIP, BRPF3, EEPD1, SUCO, ARFGAP1, NBEAL2, TNS3, THRAP3, SIRT6, UBAP2L, FRMD6, SCD, DMXL1, CCDC85A, HECW2, TRIP11, ING5, SRRT, MADD, C12orf43, SLX4, TSLIG2, HNRNPH1, TRIM28, RBM14, NSMCE3, PLEKHA2, S100A11, C2CD2L, RIF1, KRT19, PDCL, CDS1, C1orf35, SNX17, DNM1, CDR2L, ERF, PPFIA1, ZC3H13, STIM2, SYTL2, CEP170B, RELA, PURB, NUP214, PHC3, MAPK14, PNISR, SYNJ1, FARP1, HMOX1, DSP, NSRP1, POF1B, WDHD1, RALY, TBX2, CTU2, PTPN2, ARMC10, BRF1, PI4K2A, MAP2, NPY1R, HNRNPUL1, CCDC198, PRKCD, CTR9, SACK1H, NEDD4L, R3HDM1, UHRF1, RANBP2, DDX17, USP40, FRYL, NUFIP2, MED12, ZNRF1, NMT1, SRSF8, SDC2, STOML2, ADNP, SMN1, CWF19L2, SF1, NKAP, BRMS1, EIF2B5, DPYSL2, EEF1D, SRSF1, SCAPER, HECTD4, STN1, RAB31, DMXL2, MIGA2, PSEN2, RACGAP1, PRKACA, SEC62, ARHGEF2, TMEM26, SPTAN1, STK11IP, MYO6, PIP4P1, CC2D1A, RAI14, SRCAP, DBR1, MDC1, USP14, PAWR, KIF24, RNF20

Column: NIHMS1920512-supplement-10.xlsx-OGA-Unnamed_1
Caption: quantified in each treatment with reasonable overlap for glycoproteins in both experiments (Figure S6B; **Table S8**)
Genes (690): BPNT1, GATA3, SH3GL1, ATP2A2, FRS2, QSER1, LMNA, QSOX1, AVL9, WIZ, RBM47, RNF213, DPH2, RACGAP1, MTCH2, JUNB, NUP93, EP400, NUP35, MUC5B, TOB1, BMI1, CIC, ANK3, NUFIP2, RPS2, SPAG7, ESYT1, CLASP2, CHD4, BICRA, HPDL, TOB2, RSBN1, RBM25, CHRAC1, PRR12, ARID1A, DRAM2, MIDEAS, TSC22D2, NCOR2, SEC23B, NOC2L, DTWD1, TET3, MATR3, SPCS2, KMT2D, DCAF1, PHF10, TRIM25, PATJ, CREBBP, NFKB1, MYO9A, ARID2, HPCAL1, NUDC, NUP160, SYNE2, MCM3AP, TRIR, DNPEP, ZDHHC13, ADRM1, POLR1E, FOXC1, CEP78, EP300, HNRNPA1, ZBTB2, ZMIZ2, ATF2, PCBP1, MLH1, NFATC2, EXOC6, RBM10, TNRC6C, UBQLN2, LIG3, MYO5C, EIF4B, CPTP, AP1AR, NAB2, EIF3D, KRT18, ECT2, PABPC1, MIA3, DDX5, CCT8, CREB1, IGF1R, DLG5, ZHX2, PCNP, GATA2, JUND, MAEA, HNRNPK, NCOA5, KLF4, BCAM, EPB41L1, CACUL1, RBM12, PRKDC, COL18A1, ESS2, ZBTB21, GCC2, AKAP17A, TRIM28, DMAP1, FN3K, STIM1, HIVEP2, PITRM1, HNRNPF, MSH6, LPIN3, PRKD2, XPO1, NCOR1, CUX1, CENPV, RBPJ, ZYX, PABPC4, ALDOA, CHST14, INTS12, CAD, CAPZB, MITF, RAD23B, TPR, UBN2, EDC3, DOCK5, NEDD1, TXLNA, ZNF217, ATF7, KDM6A, AHDC1, FKBP15, NCOA3, RNF40, ITPR3, IPO7, C1orf35, IRF2BP2, ATP6V1A, IRS1, LRRC41, RFC1, NIPBL, ATF7IP, TASOR2, SUPT20H, NUP153, TLE3, NDC1, MRM3, COPS7B, XXYLT1, EPC2, AGAP2, CNOT4, GPATCH8, SEC16A, NHSL1, CANX, ARID3B, GATAD2B, MTA1, ZMYM4, MACO1, ZC3HAV1, COG3, POU2F1, MUC19, GMEB2, PLEC, HNRNPH1, ARID3A, SUGP1, TEAD3, PTBP1, PKNOX1, ANLN, CLTC, ZNF148, IRF2BPL, NKRF, EIF6, ELF1, SUN1, AGFG1, KHSRP, DSG2, USP3, EWSR1, STAU2, BORCS6, RUVBL1, ATXN1L, FOXK1, SMNDC1, PUM1, TBC1D24, ELMOD2, DSP, MDN1, KRT13, PPP1R12A, DHX9, EIF4G1, TXLNG, GMPR2, PRDX6, RFX1, SFSWAP, DDX31, LIMA1, GABPA, SLC30A6, NBAS, PRKAA2, HSPB1, RADX, ASXL2, RANBP2, MAN1B1, CBX8, SHTN1, UBE2I, PRPF3, TCEAL4, LIN54, SCAF8, BRD8, POF1B, U2SURP, SNRPA, AHCTF1, ITPRID2, ZNF280C, OSBPL2, DCXR, SON, CCDC97, VCPIP1, LRRFIP1, HNRNPU, ZNF219, GDF10, TFAP2A, NUDT8, SAP30BP, MAFK, AKAP8, SLC19A1, PDLIM7, UTP20, PELP1, TRMT1L, PTPN12, DDX3X, CDKN2AIP, CTNND2, ACAP3, CCAR1, PHF21A, SYNPO2, UBE2O, SH3RF1, VRK3, NUDT6, PQBP1, TBC1D2B, RERE, ELF2, STAT1, SMC2, DDX24, GIGYF1, CBX4, CBL, ARAF, PWP2, UBAP2L, JMJD1C, ARNT, SPEN, NRBP1, INF2, MEF2D, MAP7D1, PDLIM1, DLG1, TDP1, P4HA1, BCOR, TRAPPC8, EEF1A1, GFPT1, LAMP2, HADH, FZD6, EHMT1, PREX1, ADAR, RAB18, MED23, GATAD2A, GPATCH2, GEN1, TRAPPC2L, WIPF2, PHF3, MAP7, TAF9, BCORL1, FIP1L1, CFL1, LRBA, CHERP, PCID2, EGR1, CUL4B, GIGYF2, MAP4, ZNF185, ZCCHC8, IBA57, PARP4, TTF1, KANSL2, BMS1, BZW1, KRT19, WAPL, NFKB2, PAPOLA, CLINT1, TNK2, PHAX, SRCAP, LMO7, BAZ1A, TMEM192, EPC1, MRPS9, PRIM2, SCYL2, PRRC2B, TSC1, ALKBH5, NUCB1, ADAM15, DDX54, AFG2B, ANXA7, TP53BP2, TNRC6A, GRHL2, PES1, ENDOD1, RREB1, NUMA1, KRT80, PURB, SBNO1, RSF1, KCTD18, HCFC1, SIX4, SMG7, CDK13, NONO, LRPAP1, ZNF281, ADAT1, FOXK2, SRP68, TOX4, CNOT1, YEATS2, SEC63, IFIT5, ZBTB43, VAC14, GPS2, SMARCA2, TSPYL5, LRP11, POGZ, ERMP1, SLAIN2, CPSF7, TAF4, ZC3H18, SUPT6H, TPRN, FAM3A, AHNAK, PUM2, CLIP1, DNAJA1, ABLIM1, RAB15, MAVS, FLNA, SYNJ1, RBM27, GSE1, PLXDC2, FAAP100, RPP25, MGA, NCBP1, YAP1, CTTN, PAXX, ZHX3, ZNF865, RBFOX3, SFPQ, RECQL, MLXIP, MRTFB, UBAP2, LMF2, GOLGA4, NBN, CAST, SHANK2, TAF9B, RPRD2, USP10, NOL4L, LRWD1, NFXL1, PHC3, MUC1, ATP2B1, NKAP, PRRC2C, TRIP4, PPM1G, TANC1, SNAP23, PIGX, AFDN, PICALM, PRORP, SCML2, ZFAND2B, DIDO1, BCAS1, GNL3, ZNF687, MKI67, NR3C1, ALMS1, ACIN1, GPD2, OSBPL11, LARP4B, SEC24B, HSDL1, HNRNPL, ZNF592, GOLGB1, ERP44, SVIL, SECISBP2, TMED10, XRN1, KDM3B, AMBRA1, TAF6, ANKRD27, TCF12, MYBBP1A, SUPT5H, ZNF106, OLA1, APMAP, CAMLG, LPP, GPKOW, NIFK, GPATCH1, MYH14, ATXN2L, ZHX1, YTHDF3, NFIB, TAX1BP1, HCFC2, NOTCH2, CERS5, PHC1, ZNF318, RAI1, ADNP, EMD, MED15, VDAC2, NUP214, BIRC6, ANKRD17, STT3B, HUWE1, HNRNPA2B1, DICER1, PDLIM5, TENT2, ARFGAP3, CASZ1, GBF1, NCOA6, MEPCE, YLPM1, SEL1L, RAI14, PRPF19, ROGDI, TASOR, LANCL2, STAP2, DPYSL2, ARID1B, SCAF1, SP2, PDCD6IP, SETDB1, EEIG2, NUP98, HYOU1, LDB1, POM121C, PHRF1, VPS39, HEATR6, GSK3B, FNBP4, KMT2A, KMT2C, CGGBP1, CHD8, DPP3, ANAPC1, GNB2, ATXN1, ZFYVE16, AKAP1, C2CD5, RANBP1, STX17, FOXP1, TBX2, TRPS1, HIVEP1, NFRKB, GOLGA5, ABLIM2, NUCB2, SETD1A, RGPD3, NSD1, NDUFS1, TP53BP1, ANKHD1, MRPL39, RFX5, GAPVD1, MBD5, BOD1L1, MAP3K7, EXOSC4, CHD6, MVK, DDX17, RBM14, HNRNPA0, NCKAP1, SOAT1, NOB1, CDK8, GABPB2, C18orf21, B3GALNT1, CRTC3, FTSJ3, FUNDC2, ATF1, GIT2, SFXN4, BOLA1, RPLP0, MPZL1, PRKCSH, TAB1, GYS1, NOL8, BPTF, STAM2, APTX, CLCC1, MICALL2, TANC2, PKP3, EMSY, PEX19, SRRM2, SDC4, KRT8, TMEM175, CTCF, GART, PRR14, NASP, MLLT10, CNOT12, RBM26, TTC28, OSBPL10, ZNF609, UTP23, PCF11, LRIF1, FOXA1, MRPS27, NCAPD2, CCDC71, MAX, DOT1L, TROAP, TLE1, PLEKHA6, TCF20, USP15, BMP2K, PIGO, BOP1, MAP3K6, TBCB, INTS10, KRI1, PRCC, MECP2, SLC4A1AP, NHLRC2, SMARCA5, TRIP6, TRIM33, TRUB1, RC3H2, TMEM245, RXRB, HNRNPA3, TAB2, NADK2, ZZEF1, RTN4, ZFR, SOX2, CDK12, KANSL3, ASMTL, TPD52L1, PPP1R12B, HGS, PRDX5, SETD1B, VEZF1, PRMT1, EIF4G3, ITSN2, CDCA8, RRP1B, ZC3H14, LCOR

Column: NIHMS1920512-supplement-10.xlsx-OGT-Unnamed_1
Caption: quantified in each treatment with reasonable overlap for glycoproteins in both experiments (Figure S6B; **Table S8**)
Genes (652): TOM1L2, WWC3, ZNF638, FBXO16, CFL1, PPP1R3D, ARID3A, CCAR1, GPD2, VCPIP1, AVL9, HSPB1, CDKN2AIP, NKAP, TET3, ALDOA, UBA3, ATXN1, NCOA3, AP1AR, P4HA1, NCDN, PHF3, DCAF10, VBP1, TNK2, TFAP2A, GAPVD1, ACSF3, AKAP8L, SUN1, BOLA1, PCF11, NONO, NEK7, RAB15, FTSJ3, DNAJA1, NUP98, TXNDC12, NKRF, RPP25, MAEA, RAD54L2, ZC3HAV1, BPTF, FOXK2, PRMT1, ZNF185, TOX4, RRP1B, NDUFS1, IRF2BPL, CBL, EDC3, HPS5, RBM12, TK1, CLIP1, SEL1L, KLF4, AHCTF1, BICRA, C6orf132, CLTC, SGK3, MYH14, NAB2, EP300, ALKBH5, KIF5B, EIF4G3, C18orf21, ERP44, RPRD2, TRIP11, AMBRA1, GOLGA5, MED15, CREB1, CAPZB, ZNF609, KGD4, NUFIP2, PRKAB1, PHC1, NCOA5, TANC2, HSDL1, GART, TAB1, TSLIG3C, GSE1, MYBBP1A, MDN1, BAG3, MAP7, GTF3C1, NCOR2, BLVRA, SEC23B, ZNF687, GPATCH2L, SCRN1, HNRNPU, SCYL3, TNRC6C, FLNA, SECISBP2, AHNAK, FNBP4, MSH6, MIMS2, PPP1R12B, GPATCH2, TRIR, PPM1G, RBFOX3, SETD1A, N4BP1, CUL4B, CDK13, TPD52L1, GLI3, KANSL3, TOB1, SLC4A1AP, TIPRL, NFYC, ZNF281, ZFAND2B, ADAM15, BSDC1, XRN2, MIDEAS, TCF12, ZNF316, PES1, FBRS, ADRM1, EDC4, HNRNPH1, PEX19, CHERP, GABPB2, DNPEP, RPS2, TPR, TSC1, TASOR, NCOA6, PHC3, INF2, SPEN, PFAS, PPP2R1A, SEC24B, JUP, NUP107, PNPLA6, RECQL, EIF3D, NHSL1, ACTN1, CTCF, NADK2, KMT2A, GPS2, IGF1R, RBM25, PLIN3, ATG7, ARNT, CPSF3, HECTD1, HNRNPA2B1, MLXIP, TRMT1L, LDB1, SPTBN2, PRPF19, SUPT20H, NOB1, YTHDF3, PURB, CNN2, PRRC2B, RANBP1, USP7, LARP1, SPINT2, GEN1, USP6, NR2C1, NUDC, BORCS7, LMNA, PCNP, PELP1, GNB2, PIGO, EMSY, FAM120A, ZFHX3, NOL8, RUFY1, HIVEP1, AGFG1, STK24, ATF7IP, SF3A3, SIPA1L1, ARID1A, PRR12, OAS3, KIF4A, ZMIZ2, PPIG, NASP, RSBN1L, TCEAL4, NUP214, ZNF318, ZFYVE16, OSBPL11, TECPR2, MAP4, RNF213, PAPOLA, PICALM, TLK1, SSBP3, NR3C1, TMPO, BRAT1, UBE2A, DOT1L, ALMS1, HIVEP2, BMI1, HLA-DQB1, TTC28, PUM2, RSF1, CGGBP1, SSH3, AKAP9, TBX2, YLPM1, STAT1, DMAP1, BOP1, SH3GL1, DHX9, ABLIM2, NEDD1, CNOT4, PRCC, ARMCX1, MEF2D, AFF4, BOD1L1, CELSR2, GPHN, EWSR1, GIGYF2, TRPS1, DLG5, CAND1, EGLN2, PABPC4, MCM3AP, CBX4, ARHGAP10, TAF9, FUNDC2, IGHMBP2, CCZ1B, TASOR2, TRRAP, SP1, PHAX, RAD23B, RGPD3, CRTC3, PLRG1, HGS, SOX2, HNRNPA1, ADAR, CHD8, RNF40, MRTFB, BRD8, PLEKHA5, CDK12, ZNF217, NOL4L, EPC2, PCBP1, RAB11FIP2, LMO7, NHSL3, KHNYN, KDM6A, ZNF148, YEATS2, BLNK, RFX1, NOTCH2, PREX1, TEAD3, ARMCX2, GATAD2B, ATF2, EIF4G1, SEC13, KRT8, CANX, TMED10, GFRA1, PDLIM1, SETDB1, HYOU1, KRT1, POGZ, CDK8, RBM10, VAC14, MUC1, DOCK6, MRPS9, CAMSAP1, MUC5B, PKN1, CTNND2, CCDC97, DSG2, NCKAP1, CAMLG, PUM1, SEC16A, B3GALT6, DCAF7, RBPJ, RFX5, SFSWAP, SRCAP, EIF2B4, MARK3, NFAT5, PXN, TSEN54, CUX1, HECTD4, ZYX, RAI14, SETD7, MLH1, TAF6, ANLN, CTTN, NIPBL, PRRC2C, FOXC1, COQ3, PDCD6IP, IQGAP1, TTC39A, DYRK1B, EPS15, SMARCA5, CAD, EIF4B, ZNF517, LRRFIP1, USP10, RSBN1, NDC1, ASXL2, KDM3B, FIP1L1, TSPYL5, NBN, RBM26, TPRN, HSP90AB1, BCOR, TGOLN2, NUMA1, VRK3, FYCO1, ATF1, PTPN12, PML, DDX3X, WNK1, PEX11B, COBLL1, PABPC1, WDR4, GRHL2, SNRPA, PYGB, PRDX5, YAP1, TSC22D2, HNRNPF, SRRM2, ACAP3, SON, NECAB1, CSNK2A1, SMG7, UBN2, HNRNPL, CEP78, TYK2, RTRAF, TP53BP1, FARSB, RPS6KA3, AHDC1, PPP1R12A, RBFOX2, XXYLT1, POM121C, LIN54, R3HCC1, CLINT1, NUCB2, SUPT5H, UBQLN2, LANCL2, WIPI1, ANKRD17, RBM27, MGA, TAF4, EGR1, SLK, IRF2BP2, LRPAP1, DOCK5, GATAD2A, RNF123, ZFR, OSBPL2, GATA3, CSRP1, RC3H2, KMT2C, POLR1E, ELF2, HUWE1, HNRNPA3, ERN1, TOP2B, MAP3K6, MAZ, DOK1, FKBP15, ZNF219, KRT18, TCF20, SRGAP1, TFE3, XPO1, SLC39A6, GABPA, SYNE2, ESYT1, TONSL, SCAF8, ABLIM1, ZHX2, GIGYF1, LRRC47, PRRC1, ANXA7, SPTBN1, MACROD1, PTBP1, C3orf38, SCYL2, CASZ1, LCOR, ANKLE2, OTUD4, JMJD1C, EXD2, RANBP2, FOXK1, CEP44, EPC1, BCAM, CIC, ANK3, ATF7, FAAP100, SPECC1, MRPL39, MAP3K7, USP3, CAMSAP3, TJAP1, TNRC6A, ATG2A, HCFC2, CAPRIN1, LRP11, FUBP3, ZMYM3, ADNP, ARID3B, SETD1B, ZC3H14, DDX17, LPP, SCAF11, SREBF1, ATP6V1A, BEND3, ARID2, YTHDF1, NUP153, SP2, HPCAL1, RPTOR, NLN, ILF3, OGFR, ANKHD1, EMD, FCHO2, RREB1, NR2E1, GIT2, NUDT8, SPART, CACUL1, TAB2, EPB41L1, SLC30A6, IRS1, KCTD18, NCOR1, IFIT5, SYNPO2, GOPC, AKAP17A, FITM2, ARAF, GMPR2, LRRC41, UBAP2, MYO19, RAI1, LRIF1, PRKCD, ZMYM4, ATP2B1, NFRKB, AURKB, ZHX3, ZBTB2, NR2C2, GOLPH3L, SAP30BP, PGP, TBC1D9B, TRIP6, ZC3H4, PQBP1, APMAP, HIPK1, TROAP, PCID2, SEC23IP, RBM14, MAVS, KRT19, TBC1D24, ZHX1, SHTN1, NUP50, ATXN1L, DSP, FLII, EP400, LSM14A, FOXP1, GPKOW, PRR14, SUPT6H, CNOT1, PDLIM5, MAX, SCML2, ITSN2, CHST14, HNRNPK, PI4KA, MATR3, USP34, NFIB, CNOT2, FRS2, FOXA1, CBX8, HCFC1, UBAP2L, HSPBP1, DDX5, ZNRD2, POU2F1, ZBTB14, MPZL1, PATJ, TLE1, SPAG7, SH2D3A, NRBP1, RACGAP1, NUCB1, FLNB, AGR2, SIX4, MKI67, C1orf35, PRKCSH, AKAP8, VEZF1, BEND6, MAPKAPK2, MYCBP2, CREBBP, MAFK, MEPCE, BMS1, ESS2, HDHD3, PPCDC, STAM2, GATA2, RPP38, ELF1, PIGX, ARID1B, SUGP1, ACD, NUMB
